Paper: PMC10545910
Source: Rummagene, which extracts columns of genes from supplementary tables. Genes are given as human symbols even where the study used another organism, and not in the table's order.

Column: mmc4.xlsx-Sheet1-neigh_gene
Caption: with methylation range ≥0.2. These were clustered, and updated sets of CpGs were selected (**Table S3**)  Table S3. List of 71 CpG sites with a Spearman correlation and methylation range over the defined ratios, related to STAR MethodsSites are sorted by their absolute Spearman correlation coefficient. Also shown are methylation range and neighboring genes, as well as the cluster number and whether the CpG site was included in the final list of 30 “age set” CpG sites. Last column lists, for each CpG, in which of three independent clocks it was included
Genes (45): CC2D2A, RNF180, IGSF11, SORBS1, SOBP, FHL2, CCDC102B, TRIM59, ROR1, PPP1R13L, FAM111A, MAP3K5, HTR2A, ZYG11A, OTUD7A, TP73, ELOVL2, ZEB2, CADPS2, FAM171A2, PDZK1IP1, SPTA1, HOXC4, ZNF577, EPHX3, EDARADD, PCDH9, NWD1, PAK6, AGTRAP, CD44, RARG, LAG3, RASSF5, ADAMTS6, GRM2, ANKRD11, DDO, NRP1, IRS2, TIAL1, USP35, ICAM5, PMPCB, SLC12A5
